Paper: PMC12202209
Gene lists read by software from the paper's tables and supplementary files (Rummagene). Names were converted to human gene symbols, whatever the organism studied; row order is not kept.

Column: mifsud_supplementary_table_2_veaf042.xlsx-Sheet_1-cluster_result
Genes (6): HMX1 C3 BAG6 CD1D SLC25A5 BRI3
